Paper: PMC10149416
Gene lists read by software from the paper's tables and supplementary files (Rummagene). Names were converted to human gene symbols, whatever the organism studied; row order is not kept.

Column: mmc2.xlsx-Network-Gene1
Caption: Multimedia component 2
Genes (74): SIAH1, SESN1, DDB2, CDK6, PMAIP1, CCND1, FAS, RRM2B, MDM4, CCND2, PIDD1, STEAP3, SESN3, CASP3, ATR, RRM2, UTP4, UTP11, CD82, CHEK1, BCL2, CASP8, BAX, CDK1, SESN2, TSC2, IGF1, AIFM2, RPRM, TP53I3, GADD45G, TNFRSF10A, GTSE1, CCNB2, CHEK2, CCNE1, MDM2, UTP6, UTP15, SHISA5, IGFBP3, ATM, TP53, UTP14A, UTP14C, PERP, BCL2L1, CYCS, CCND3, CDKN1A, UTP25, EI24, CDKN2A, TP73, GADD45B, SFN, CASP9, CDK2, ADGRB1, SERPINE1, COP1, UTP18, CCNE2, TNFRSF10B, PPM1D, UTP3, APAF1, CCNB1, TP53AIP1, SERPINB5, THBS1, SIVA1, BBC3, RCHY1

Column: mmc2.xlsx-Network-Gene2
Caption: Multimedia component 2
Genes (66): BAX, CHEK1, GTSE1, FAS, CDK1, BID, RRM2B, CASP9, CCND1, CHEK2, SESN2, GADD45G, SESN3, TP73, GADD45A, ATR, ZMAT3, GADD45B, SIAH1, MDM4, SFN, CDK4, UTP25, PTEN, CCND3, CCNG2, CCNB2, CASP8, BCL2, CCNE2, CDKN2A, UTP11, COP1, ATM, UTP3, TSC2, CCND2, UTP20, UTP4, PMAIP1, CDK2, SIVA1, UTP15, CASP3, TP53, CCNE1, UTP18, TNFRSF10A, GORAB, UTP23, SERPINE1, UTP14A, MDM2, DDB2, CCNG1, IGF1, SERPINB5, UTP14C, RPRM, CCNB1, IGFBP3, BBC3, APAF1, CDK6, CYCS, PIDD1
